Source: Rummagene, which extracts columns of genes from supplementary tables. Genes are given as human symbols even where the study used another organism, and not in the table's order.

Genes (804): SLC44A4, HGFAC, SHBG, PINX1, VEPH1, CYP19A1, GFPT2, PTPN23, ATF1, ECRG4, MEF2D, HINT3, PDHB, EVI5, SLBP, ADAMTS10, ACTR3, HLA-DRA, MPHOSPH9, MTMR3, TLCD3A, GABBR1, HMGA2, DENND4B, INSR, DENND1A, BNC2, ABHD5, PLA2R1, KCNJ2, NPAS2, CDHR4, COL15A1, OR2J1, IGF1, DMPK, EYA4, HNRNPK, RAF1, XRN2, CERS5, MOB4, PPIF, MYO1F, SENP6, PDE3A, SLFNL1, GPER1, SOX5, PPP6R3, LIMK2, DCAKD, CATSPER3, TMEM40, SNAP47, EPO, TFPI, PDLIM4, RNF135, CCDC152, ZDHHC1, LEPR, SSH3, MMS19, MYL2, HOXA9, SNORC, ABCA1, RASD1, HPN, TWIST2, RXRG, ECM2, FOXP1, BMAL2, SLC25A37, PTEN, HAGHL, DIXDC1, TMEM184B, DLST, PABPC4, KLF13, ZSCAN31, RASIP1, USP10, HMGXB4, GORAB, BMP6, HHIP, RYBP, TSHZ2, LYPLAL1, EFR3B, GLI2, PRDM11, CD2AP, RBM5, ZNF385A, TTC28, BAZ1A, FADS1, ZNF571, SMARCA5, HSD17B4, ECSCR, PIH1D2, ZSCAN2, ADAMTSL3, RMDN3, HYAL1, MRTFA, PRDX3, ZNF536, SOCS2, LTBP3, PSTPIP1, NRARP, PLCD3, CEP120, ZNF652, APOC1, IRX1, LIN28B, BICD2, ESR2, PHF21A, RORA, IGF2, SP3, DGLUCY, CFAP65, DENND2A, HIPK4, GNA12, GIN1, COL4A2, KLHL29, LY86, CYTL1, DGKQ, SSPN, SLC38A4, GRB2, MGAT3, AP3B1, DYM, GANAB, ZFP36L1, SIPA1, ENOPH1, STAT5B, CSE1L, ITGA9, HECW2, SMIM29, FIGN, CTSW, TMCC1, IMPG2, SLC38A9, DRG2, GLCCI1, HAPLN4, MPPED2, FRMD8, ENPP2, HSPB2, AOPEP, IGF2BP3, SNF8, EML4, PRUNE1, RIN3, USP3, MECOM, TMEM60, CHRNB4, RUNX1, EZH1, HERC1, MLXIPL, ATG7, CCNA2, ZNF366, JADE2, SFTA2, ITGB8, MAPK14, H2BC5, CTPS1, SCARF2, PCSK5, BMF, DXO, GMPPA, ACTR1A, TSPAN3, DNAAF10, RBPJ, PDCD6, NDUFS2, RORB, PNPLA2, SNRPC, EPB41L2, SNAI1, IMPDH2, AKTIP, WNT2, PDCL2, GIP, TOP1, NCAPG, MAMSTR, TSPAN9, SPEM2, HABP4, ZNF142, ADGRG6, DHX29, CABLES1, DLG1, CALCR, CCND1, DOT1L, SLC6A13, COL24A1, PDE5A, NIT1, SH3PXD2B, CYBRD1, CCDC66, RFX7, PKD1, SCAF4, ZNF354C, METAP1D, YEATS2, MAP3K12, RFT1, GRB10, MRPL11, JMJD7, NRG2, BABAM2, TRIM52, TICRR, DPEP1, MCC, HOXA3, EML3, HOXD4, MRAS, SPAG8, KCNQ1, NT5DC2, GAL3ST1, EBF2, AKR1C2, VRK2, FAIM, TOM1, WARS2, LCORL, PPM1J, PTCH1, EEF1G, FGFR4, ERCC6L2, SLC35F5, TRMT11, ACOT7, TRIB1, SEMA3G, ZNF436, GPX5, CORO7-PAM16, PLCG1, CDKN2C, TBX20, TRIM39, ARL17B, RREB1, ILRUN, FAM13A, H2AC11, CTU2, FHL2, EHMT2, E2F7, SEMA3D, CTDSP2, KLF11, EFEMP1, FGF1, PHC1, CPED1, KLF1, WT1, RPS6KB1, DUSP1, TBXT, SLC7A6OS, PHGR1, COL4A1, HMGA1, CALCRL, EEF1B2, LMF1, ARMC12, MNS1, RGS19, FFAR4, OR2B2, PNKD, TBC1D14, RARB, KCNJ15, ACAN, ROR2, HLA-A, PTP4A2, STK35, CALD1, PLEKHA1, NMT1, JHY, BPTF, ERICH5, TBC1D10A, E4F1, SLC35D4, FGF18, SPC25, MAFF, KIF1B, PTPRG, MYO9A, SLC25A16, HOXC13, TTLL5, SLC30A10, PEPD, WNT4, RING1, NPR3, B3GNT8, H2AC21, MEIS2, NFATC1, TMEM129, ERI1, AFF3, TEAD1, RABEP2, CDK6, MYO9B, TMEM219, TRIM8, METTL8, CIITA, ROCK2, ANKS1A, GH2, NRIP3, VASN, LHCGR, AMZ1, FZD9, SKOR2, SLC22A3, VPS53, ARFGAP2, DENND2B, TBX18, MXD3, BICC1, KYAT3, SMAD6, CCSER2, OR12D3, SLCO6A1, CPEB4, OPA3, USP7, PNO1, MAP3K1, SLC35G6, PRRX1, CCNJ, XPO7, PABPN1, DMP1, TNS2, JAZF1, CDC16, AP3D1, ZNF333, HOXC12, ZBTB7B, SPATA20, FGD4, ZNF678, RELA, SMIM23, HOXC6, GATB, HSPA4, BTN3A2, TAB2, BCL2L11, QNG1, PTH1R, TCF7L2, CFH, NRP1, NEU1, ADCY5, HKDC1, MRPS33, MFSD2B, HNRNPD, ADAMTS8, ZNF638, MICAL2, CDC42EP3, ZNRF3, SACK1C, MITF, KDM5A, KCNJ12, PLCL1, KPNB1, NID2, MYO15A, VGLL3, CXXC5, LAMB1, HOXA11, ASCC2, ESR1, SRP54, TAOK1, CRADD, STOML1, PEMT, IKBIP, TRIM38, ZHX3, BCAR3, ARL15, SCARA3, DKK3, RIC8B, NCOA2, HCAR1, HOXA6, MEGF9, ASTN1, CREB3L3, CEP63, CRPPA, LOXL1, AKR1C1, ZBTB38, RAD51B, MUC1, MSRB3, FAM133B, ACTRT2, NOTCH4, IQCN, GLI3, CDIP1, TOMM6, MAPKBP1, INO80E, ERC1, REEP3, ADTRP, GPX6, HTR1D, TBX10, POM121, C4orf54, DLC1, DLL4, RAPSN, SIPA1L1, EIF2AK3, APOE, PTPN9, ZFAT, CLOCK, CCND3, CLEC16A, CATSPER4, CEBPA, AAGAB, MOV10, MFAP2, SERPINH1, NFIX, TBX15, XKR6, DIS3L2, MFGE8, ADAMTS3, ARHGEF15, RSPO3, BCL7A, ATAD2B, STAU2, UQCC1, TRIM27, SLC28A1, WDR97, ALG9, BOK, RPRD2, TRAIP, ARHGAP15, MSL2, PIGC, ZNF483, CRIP3, ANXA5, SMCO3, CAVIN4, TET1, COBLL1, AVL9, LTBP1, SUPT3H, STAB1, SETBP1, METRN, RAD23A, NUCLEOLIN, ALKAL2, TMEM175, BLK, H2BC11, E2F1, GPSM1, NPPB, ADGRV1, TBL2, NPPC, STC2, IL20RB, CRISPLD2, CRIM1, CAMKMT, SRD5A3, RUSC1, MACIR, TLR1, COL11A1, ZFP57, SMARCD3, COPZ2, PPP2R2A, CDK2AP1, CDKAL1, SBF2, SMG6, ZFP41, KLHL18, TRPS1, INS-IGF2, C20orf173, RSBN1L, SUFU, SPTY2D1, GLS2, MAB21L1, ZKSCAN4, CELF1, MSRA, SH3PXD2A, PLCE1, CCDC92, TOMM22, TEX264, BCL6, COMMD4, ADAMTS17, SOX6, PIPOX, L3MBTL3, AFMID, AMPD3, H2BC12, IGFBP3, DRAM1, CAPZB, PASK, LSM2, EMILIN2, SNX10, LAMB2, REST, THADA, GIMAP7, TFAP4, CBX7, MAF1, COL1A1, RPL13, MACROD1, TGFB2, LTBP2, NOSTRIN, DNM3, C22orf31, CHCHD7, C1orf105, CCDC91, CLCN6, POLR3H, PGP, TACR3, GLT8D1, CCT6A, OMG, QSOX2, PROX1, ZBTB4, COL6A2, BMPR1A, RASA2, FAF1, TTC39A, PUM1, COL5A3, PPARA, SUSD5, TBK1, IGF2BP2, GPD1, ZMIZ1, WWOX, MFHAS1, GALR1, QRICH1, HLA-B, VAMP5, H6PD, FAM53B, LMX1A, WASHC3, VEGFA, INAVA, TSEN15, DALRD3, PAPPA2, SDK1, ID4, ARPP21, NASP, SLC35A4, PLXND1, FNDC3B, CEBPG, MKRN2, RPS6KA5, ADAM28, CCDC12, SH2B2, NAT14, ARID4A, PRR5L, ASTN2, MTERF4, PLEC, ZSWIM6, COQ8A, HDGFL2, PID1, BARX1, RBMS1, FLI1, COPS7A, CLDN14, ADAMTS9, NKX2-6, RHOD, TRIP11, B4GALNT3, TRIM32, TMEM116, ATF2, SLC44A2, HOXC5, AFAP1, KY, SLC22A7, MEN1, PRELID1, DCST2, ABHD15, NUPR1, PAM, ZNF462, GYPB, ZDHHC11B, LOX, ANO3, MEIS1, PDE4C, RRAD, INPP5B, ABCE1, PPP2R5A, ROM1, ATOSB, ZNF687, EMX2, TNFAIP8, WDR81, DNMT3A, GDF5, ITGA7, NOTUM, ZNF799, MMP16, CENPW, CPA1, INTS5, CMSS1, CNTD1, SLCO4C1, TAF2, PIEZO1, PDE3B, ADAM17, NR3C1, ATP1B3, UBN1, FLRT1, CRISPLD1, SIDT1, SMAD3, TUT7, TNFRSF11A, XKR9, NUDT6, HACE1, ZNF585A, ACVR1C, RRAS2, CENPX, TRIM26, SLC5A8, METTL1, BCL2, TFEB, ANTXR1, RFX4, HLA-C, VEGFB, C19orf47, CRHR1, MAST3, GMDS, GSDMC, PPARG, ARMC2, ADD1, ADAMTS6, HOXC9, BCKDHB, AFG2A, BBX, MYEOV, SMARCD1, NDUFA2, TET2, SMTN, GH1, SLC24A3, RNF157, ZNF503, CCDC88B, PARK7, EYA2, ASZ1, IGF1R, TNKS, CMIP, FLNB, CDC14B, STAG1, NCR3LG1, CREB3L2, DNAJC27, H1-4, ARID5B, UMAD1, DOCK3, MAP2K7, DNAH10
Column: 41598_2021_89176_MOESM3_ESM.xlsx-magma_regions-REG_GENE
Caption: Supplementary Table S10

Genes (817): GRB2, DNAJC27, MEF2D, CDK6, TTC28, ARID5B, EEF1B2, PLCG1, TICRR, RABEP2, TBX15, HERC1, MAP3K1, TLR1, SRD5A3, TAB2, ITGA9, COL5A3, FRMD8, H2AC15, RREB1, SIPA1, VEGFA, PABPN1, RBPJ, BICC1, THADA, SLCO4C1, CDC14B, USP7, MEN1, DENND1A, SLC35A4, MAP2K7, VGLL3, CTSW, JADE2, MYEOV, METAP1D, SLC25A16, CTPS1, ABHD15, DMPK, GNA12, ECRG4, NDUFS2, UBN1, ZKSCAN4, TBX10, JMJD7, CPED1, MFGE8, MITF, CSE1L, FAM13A, PRAG1, KLF13, WASHC3, ZNF483, LAMB1, ANTXR1, PPP2R5A, ADAMTS17, GYPB, HLA-C, BLK, APOE, ROM1, QRICH1, CTU2, HMGA1, RRAD, PHC1, ZHX3, CREB3L2, RFX7, PLCL1, BCL2, H4C12, STOML1, FNDC3B, BABAM2, MXD3, TNFRSF11A, RIC8B, LOX, PLA2R1, SNORC, ARID4A, GPER1, ARPP21, TNKS, RUSC1, EIF2AK3, KCNJ15, FAF1, SMAD6, EFCAB12, CATSPER3, BTN3A2, SMAD3, MYO15A, B3GNT8, FLNB, DKK3, IRX1, CAMKMT, DGLUCY, H2BC12, NIT1, HSD17B4, PLCE1, CIITA, KLHL18, MYO9B, HOXC6, PSTPIP1, CREB3L3, MRTFA, STAU2, ZNF571, PDE5A, CMSS1, TCF7L2, HMGA2, BMP6, AKR1C2, SOCS2, KDM5A, CALCR, PPARA, LMX1A, COL1A1, BMF, TRIP11, ZDHHC1, DRAM1, PTH1R, TOP1, SLC24A3, MMP16, GH1, ABCA1, ZNF436, ZFP41, RASIP1, CAVIN4, HLA-B, ERC1, GDF5, ZNF366, TMEM184B, IKBIP, LMF1, SH3PXD2A, ATG7, DALRD3, C1orf105, STAB1, ASZ1, SLC22A3, KIF1B, HSPA4, SIX6, HYAL1, TACR3, ECSCR, ROCK2, ARL15, HNRNPD, CCDC66, ITGB8, SNAP47, ADAMTS9, ABHD5, GFPT2, HTR1D, ACTR1A, ACTRT2, NKX2-6, CHRNB4, SUFU, TMEM116, XKR9, STAT5B, KLHL31, MLXIPL, QNG1, ACOT7, MECOM, HIPK4, SCARA3, HHIP, SOX6, GAL3ST1, SLC28A1, ADTRP, AP3B1, SOX5, ADGRG6, PRDX3, BCL6, EPB41L2, DENND2B, RING1, TSPAN9, SSH3, CLDN14, RARB, SLC22A7, CRIM1, CCT6A, MEGF9, CELF1, PPM1J, CNTD1, AKTIP, H2AC17, GPX5, TFPI, LTBP1, METRN, TAOK1, LEPR, EYA4, ACTR3, ROR2, IMPG2, PLXND1, PRR5L, COBLL1, H2AC11, SMARCA5, ZNF799, MFAP2, NFIX, HAGHL, DOCK3, SMIM29, MSRB3, MEIS2, RAF1, LAMB2, SSPN, LCORL, GORAB, IGFBP3, HINT3, PXMP4, FLI1, SH3PXD2B, REEP3, INAVA, GIMAP7, TRIM38, EEF1G, IGF1R, RORA, ACVR1C, GH2, KCNJ12, SFTA2, MAPKBP1, ARL17B, KYAT3, PKD1, TMEM40, BMAL2, BARX1, ZNF687, FIGN, AKR1C1, ILRUN, HMGXB4, PTP4A2, GMPPA, XKR6, TWIST2, HOXA11, EVI5, DPEP1, FAM133B, TMEM60, EMILIN2, TET1, ZFP36L1, SBF2, TAF2, EML3, RFT1, PPARG, ANXA5, HKDC1, IMPDH2, JAZF1, EPO, AFAP1, PNKD, ZBTB4, CABLES1, KY, ATAD2B, SNF8, DNAH10, NASP, ATP1B3, AFG2A, DLL4, HNRNPK, CEP120, RXRG, SIDT1, CALCRL, MAST3, CYBRD1, XRN2, ZNF142, PPP6R3, FGF18, DRG2, BOK, PLCD3, DLST, WDR81, NCR3LG1, SPTY2D1, TSEN15, H2BC5, HSPB2, TRIM26, TMEM129, TRIM32, ZNF503, NPAS2, PDCL2, INTS5, SLC38A4, CALD1, TOM1, EFEMP1, ESR1, PRDM11, FAIM, GPD1, E2F7, ZNF585A, FAM53B, VPS53, ZSCAN31, FOXP1, ZSWIM6, MAPK14, METTL1, NRP1, NID2, PCSK5, SUSD5, H1-4, CDKN2C, TUT7, ERICH5, PASK, MNS1, AFF3, BCL2L11, WDR97, FGD4, GANAB, POLR3H, PTCH1, TBC1D10A, SMTN, NOSTRIN, SMIM23, BCAR3, ECM2, DUSP1, CAPZB, SPAG8, ADAMTS10, STAG1, TBX20, NAT14, LIN28B, REST, NMT1, PPIF, CYP19A1, RUNX1, PDLIM4, DHX29, STK35, MYO9A, TTC39A, CYTL1, CLOCK, CEBPG, TBX18, C19orf47, PIH1D2, ASCC2, CMIP, VRK2, KLF1, TOMM6, SLC38A9, MRAS, ANO3, GRB10, RNF157, CDK2AP1, MUC1, BMPR1A, RBM5, COPS7A, CCSER2, TFAP4, PDHB, ALKAL2, USP10, DXO, IGF2, CDC16, GLT8D1, ZNF462, ARFGAP2, RELA, DNAAF10, GIN1, MAMSTR, SCARF2, BCL7A, CDC42EP3, RMDN3, ZMIZ1, CRADD, ITGA7, H6PD, DCST2, ATF2, VASN, EMX2, APOC1, TET2, CDIP1, RBMS1, PAM, DYM, ALG9, L3MBTL3, MFSD2B, ARMC2, WARS2, SEMA3D, PEPD, ZBTB38, CEBPA, DMP1, ASTN2, SMG6, CD2AP, KCNJ2, ADAMTSL3, TGFB2, SLC5A8, GABBR1, RASA2, ZNF354C, SLC30A10, ERCC6L2, SLBP, RPRD2, PNO1, WT1, HOXA9, MOB4, NPPB, FHL2, NFATC1, CORO7-PAM16, HCAR1, ADAM17, NOTCH4, OMG, SACK1C, OR12D3, PHF21A, HLA-A, AFMID, TMCC1, IQCN, RSPO3, ADD1, HAPLN4, TBK1, NCAPG, MSRA, MPHOSPH9, KPNB1, PDCD6, ADCY5, ANKS1A, SPATA20, RRAS2, ESR2, RPL13, PNPLA2, PRRX1, HOXC12, NBEAL2, EHMT2, NUPR1, TOMM22, ZNRF3, DENND2A, CRISPLD2, RAPSN, PINX1, MFHAS1, ATOSB, AOPEP, PGP, COL15A1, PID1, METTL8, COMMD4, RAD51B, ENOPH1, DIS3L2, NPR3, MICAL2, H2BC11, TTLL5, SLC35D4, SLC7A6OS, INO80E, EYA2, MAFF, NRIP3, TFEB, CDHR4, NCOA2, B4GALNT3, TRIM8, PDE3A, TSHZ2, TRIB1, KLHL29, TRIM39, PDE4C, AP3D1, PSMB3, RPS6KB1, KCNQ1, CCNJ, PTPN9, TRPS1, PLEKHA1, HOXC5, SMARCD3, PRELID1, SLC44A4, ZNF536, SLC44A2, MPPED2, SMARCD1, SLC35G6, GLCCI1, SHBG, NOTUM, KLF11, CHCHD7, CCND3, CXXC5, BBX, JHY, BAZ1A, DLC1, CERS5, DOT1L, SUPT3H, MTMR3, TSPAN3, GLI2, CDKAL1, SLC6A13, SPC25, NEU1, FFAR4, TMEM175, CRPPA, LSM2, ARHGAP15, RASD1, INPP5B, OPA3, SIPA1L1, CRISPLD1, TRAIP, E4F1, POM121, SPEM2, ZNF638, SH2B2, SENP6, TNFAIP8, LHCGR, TEX264, GLI3, DNM3, CCDC152, KLF14, ENPP2, ZSCAN2, TLCD3A, MCC, MGAT3, ABCE1, HOXD4, PAPPA2, DIXDC1, CRIP3, GALR1, LY86, EFR3B, NRG2, TBL2, MSL2, HPN, CFH, IL20RB, UQCC1, PROX1, CCDC91, CPA1, ADAMTS6, RORB, YEATS2, PABPC4, COQ8A, ZDHHC11B, MACIR, RSBN1L, FLRT1, MKRN2, CPEB4, HDGFL2, CCNA2, RPS6KA5, CENPW, H2AC21, COL24A1, H2AC14, CBX7, SLCO6A1, HACE1, NR3C1, OR2J1, TBC1D14, SRP54, PRUNE1, PLEC, COL6A2, HOXC9, CCDC12, RFLNA, ARHGEF15, SEMA3G, CLEC16A, TNS2, COL4A1, VEPH1, PTEN, HLA-DRA, TMEM219, ZNF652, GLS2, WNT4, ZFAT, SCAF4, OR2B2, COL4A2, DGKQ, DCAKD, GMDS, AMZ1, RGS19, LTBP2, CATSPER4, FGFR4, SNX10, IGF1, DNMT3A, PIPOX, BPTF, GPX6, BCKDHB, INSR, NPPC, SETBP1, MACROD1, SKOR2, TBXT, PTPN23, RHOD, SLC35F5, MYO1F, MMS19, FZD9, QSOX2, PPP2R2A, SLFNL1, EML4, GATB, WNT2, ERI1, HOXA3, RIN3, PHGR1, CCND1, AMPD3, FADS1, VAMP5, COPZ2, HOXC13, TLR9, CRHR1, ADGRV1, RFX4, TEAD1, COL11A1, AVL9, XPO7, STC2, HABP4, EBF2, TRIM52, BNC2, RNF135, MEIS1, MAB21L1, MRPS33, CTDSP2, MAF1, ZNF333, ZNF385A, UMAD1, HOXA6, WWOX, ZBTB7B, ASTN1, HGFAC, LOXL1, PDE3B, RYBP, AAGAB, LYPLAL1, DLG1, ATF1, NUDT6, SNRPC, RAD23A, CEP63, EZH1, ZFP57, HECW2, PIGC, ZNF678, C20orf173, PTPRG, IGF2BP2, ADAMTS3, CCDC92, MAP3K12, NDUFA2, SMCO3, BICD2, ARMC12, PARK7, LTBP3, SP3, CCDC88B, SNAI1, INS-IGF2, PALM2AKAP2, ADAMTS8, ADAM28, GIP, TRMT11, MTERF4, PEMT, MOV10, IGF2BP3, LIMK2, ID4, MYL2, NRARP, SERPINH1, SLC25A37, VEGFB, CFAP65, GPSM1, MRPL11, USP3, E2F1, SDK1, PIEZO1, CLCN6, FGF1, GSDMC, C22orf31, NT5DC2, TRIM27, ACAN, PUM1, NUCLEOLIN, DENND4B
Column: 41598_2021_89176_MOESM3_ESM.xlsx-magma_regions-REG_SYMBOL
Caption: Supplementary Table S10

Paper: PMC8139988 (part 4 of 4)
